Source: Rummagene, which extracts columns of genes from supplementary tables. Genes are given as human symbols even where the study used another organism, and not in the table's order.

Genes (29): AFAP1L2, ANKDD1A, ARRB1, ASIC3, ATP2B4, BCAP29, BEX3, CACNA1C, CDK6, CEBPD, CORO6, DENND6B, EBF1, EPB41L1, EPHA2, GP1BB, ITPRID2, KDR, KIT, MAPK3, MICAL2, NDRG1, NID1, NT5DC2, PLPP4, PXYLP1, RASSF4, RBMS1, TLN1
Column: 41598_2017_Article_10117.nxml--Symbol
Caption: were included whether they were linked to either based on published data. Expression of 1**2**  Detailed information and description of altered transcripts in specific pathwaysTranscripts involved in MAPK, AKT signaling pathway altered in EPHA2 knockdown HLE cellsCDK6NDRG1*CEBPDMAPK3*AFAP1L2RASSF4KDR*,†ARRB1*EBF1KIT*,†CACNA1C†ASIC3†*also member of cytoskeleton group, †also member of the ECM group.Extracellular matrix and cell surface related genes altered in EPHA2 knockdown HLE cellsBCAP29NID1ATP2B4ACPL2ANKDD1APPAPDC1AGP1BBCACNA1C*ASIC3**also member of the MAPK, AKT group, †also member of the cytoskeleton group.Transcripts involved in cytoskeleton organization altered in EPHA2 knockdown HLE cellsSSFA2MICAL2TLN1EPB41L1CORO6KDR*SEPT5KIT**also member of the MAPK, AKT group, †also member of the ECM group.

Genes (20): AFAP1L2, ANKDD1A, ASIC3, ATP2B4, BCAP29, CACNA1C, CDK6, CEBPD, CORO6, EBF1, EPB41L1, GP1BB, ITPRID2, MICAL2, NID1, PLPP4, PXYLP1, RASSF4, SEPTIN5, TLN1
Column: 41598_2017_Article_10117.nxml--Gene

Paper: PMC5577203
